Paper: PMC5564707
Source: Rummagene, which extracts columns of genes from supplementary tables. Genes are given as human symbols even where the study used another organism, and not in the table's order.

Column: oncotarget-08-48545-s003.xlsx-Gene_overlap_Fig_2B-Unnamed_0; oncotarget-08-48545-s003.xlsx-Gene_overlap_Fig_2B-Unnamed_1
Caption: only 107, 48, and 27 genes in GSC 0131, 0827, and G166 isolates, respectively (**Supplementary Table S2**)
Genes (17): TLN2, NPHP1, NUBPL, DDX19B, GPAM, HSF2BP, RNF141, RNF166, DUS4L, HAUS5, AASDH, ZBTB35, TMEM237, ZNF501, KIF7, MIF4GD, CFAP263
